Paper: PMC9271055
Gene lists read by software from the paper's tables and supplementary files (Rummagene). Names were converted to human gene symbols, whatever the organism studied; row order is not kept.

Column: 41467_2022_31625_MOESM4_ESM.xlsx-Supplementary_Data_3-Nearest_gene
Caption: consisted of two stages: first, the identification of vQTLs via genome-wide analysis using Levene’s test**1**  Supplementary Data 1-11
Genes (132): A1CF, ABCA1, ABCC2, ABO, ACTG1, ADAM30, ADGRL2, ADH1B, AGPAT4, AKNA, ALPL, ANK1, APOC1, APOE, APOL6, ARHGEF19, ASAP3, ATF6B, ATG16L1, BACE1, BICC1, BORCS8, C12orf43, CARMIL1, CCDC97, CD300LG, CDH6, CDKAL1, CEBPG, CETP, CNGB1, CRP, CST4, CUX2, DCDC2, DDRGK1, DLG5, DMTN, DOCK7, EFHD1, EFNA5, EHF, ERLIN1, EXOC3L4, FUT2, G6PC2, GATAD2A, GCKR, GGT1, GIGYF2, GIPR, GON4L, GPAM, GPSM1, HFE, HHEX, HK1, HLA-DQA1, HMGN4, HNF1B, HOXD8, HSPA4, IL38, INPP5D, ITGA1, JOSD1, LEPR, LIPC, LPA, LPL, LYPD5, MACROD2, MAP1S, MAU2, MICAL3, MLIP, MLXIPL, MROH2A, MYO1B, MYO9B, NAT2, NCR3LG1, NEDD4L, OR10C1, OSGIN1, PAFAH1B2, PCIF1, PCSK9, PDE4B, PGAP6, PHYH, PKN2, PLG, PNPLA3, PPARG, PSORS1C1, PTBP1, RBPMS, REEP3, RNF186, RPP21, RREB1, SERTAD2, SH3YL1, SLC22A2, SLC2A4, SLC50A1, SLCO1B1, SNX9, SOD2, SSH1, SSTR4, SUGP1, SUMO3, SUN2, TAGAP, TBL2, TCF7L2, TENM4, TM4SF4, TMEM258, TP53INP1, TRIB1, UBE4A, UGT1A10, VASP, VEGFA, ZBTB40, ZNF285, ZNF827, ZPLD1, ZPR1

Column: 41467_2022_31625_MOESM4_ESM.xlsx-Supplementary_Data_4-Nearest_gene
Caption: consisted of two stages: first, the identification of vQTLs via genome-wide analysis using Levene’s test**1**  Supplementary Data 1-11
Genes (45): AFAP1L2, ARMC6, AUTS2, CACNA1I, CDK6, CFAP299, CNTNAP2, COL4A1, CR2, CTH, DCK, EFCAB11, EPB41L4A, EVC, FRY, GCLC, GIGYF2, GLI3, GLIS3, IGFBP5, ITPR1, LARGE1, LRRC42, MYNN, NLGN1, NMBR, OLFM1, OR11G2, PLGRKT, PLXDC2, PRB4, PRKN, SEC61G, SLC15A4, SNAP91, SOD2, SP9, SPATA31D1, TAS2R16, TFG, TRAM1L1, UGT1A10, VWA8, WWOX, ZBTB20
